Paper: PMC11131991
Gene lists read by software from the paper's tables and supplementary files (Rummagene). Names were converted to human gene symbols, whatever the organism studied; row order is not kept.

Column: aging-16-205797-s003.xls-Supplementary_Table_2-Supplementary_Table_2_Target_screening_of_intestinal_ischemia-reperfusion_injury_in_the_GeneCards_database
Genes (1623): FOXP2, LAMA2, JAK2, PDE10A, TRIM27, HSP90B1, ACTB, TFG, RGS16, PGAM5, CA2, IGF2BP2, COX4I1, CLDN5, MIEF2, GRIA1, HAVCR1, DDAH2, POU4F2, SLIT2, AOC3, MBL2, MAP3K11, ICAM2, HGF, CX3CL1, HTR3A, PPP1CA, FGF21, C4B, NPY1R, CDKN2A, LGALS1, ADPRS, BCL2L13, SP3, ANGPTL2, PTHLH, COL1A1, WNT3A, VIP, MAPK10, PTGS2, KCNMA1, IL18BP, SELP, S100A9, CDK5, CASP14, IL38, GPBAR1, CREB3, IL16, ABCC9, EPHX1, HSPA8, EIF4G1, SMPD2, CYP2C19, CHRFAM7A, FIS1, FPR2, EED, NDUFA5, CYSLTR1, ACTC1, PANX1, MTHFR, IL11, CAT, PPIC, SST, ATP1A1, FASLG, HES1, IMMT, CYCS, MYBPC3, FRZB, DLG4, ROR1, NOS3, BPIFB4, SHC1, UBE2H, ARG2, PPRC1, NGFR, MAPT, TYK2, KCNA2, TRAP1, PTGIS, CPT1B, MAFK, GRIA4, LATS2, PPID, TLR2, TUG1, ALOX12, EIF5A, TNFSF9, ALOX5, SLC22A4, CCL2, CLEC4A, KCNJ1, TGFB1, PTPRO, S100A12, PTPN3, MAP2K6, JMJD6, STAT5B, HMGCR, ANXA7, PECAM1, PPIA, PIK3CA, TRPV4, ATP7B, WNT9A, CREB1, MAPK8, BRCA1, AMPD3, EIF2AK3, CYBB, POR, FGF7, TIMP3, CSK, IGFBP3, PPP1R1B, SAA1, CAV1, HSD17B14, AIF1, CAPN1, HIF1A, CLU, FNDC3B, SIRPA, TPM3, GSTA2, PTGES, CHADL, ATG12, NQO1, CD14, BMP2, GP1BA, BRD4, UTS2, HTR2A, ADRB3, SFTPC, EGLN3, GRM5, PRMT5, ITGB2, PTGS1, HABP2, MAP3K5, IL13, OCLN, INSR, FLNC, SART1, CD38, NOL3, CD86, IGF1R, BCL2L15, CRK, PDE3A, STEAP3, GAL, DIAPH1, ENG, TNNT2, DEFA1, GPR31, CAPN2, CHKA, ANK2, TAB2, CHMP2A, NFKB1, ACACA, HSPB2, SAP30BP, INTU, TRIM35, IQGAP1, CSNK2A1, SLC8A3, BLOC1S1, P4HB, FTO, PON1, STAT5A, LIF, PLAT, FGF1, CRH, BIRC5, ALDH9A1, LONP1, PDCD6IP, BLVRB, PIAS1, P2RX7, SIK2, ARG1, PLA2G6, SLC6A19, TOMM40, DAXX, EIF4A2, KDM4C, MST1, MTF1, ACTA1, BDKRB1, CXCL8, SLC6A3, CASP1, TERT, PLSCR1, MMP1, VWF, G6PD, CX3CR1, GSDME, RHOB, MT-CO3, FABP1, PROKR1, HLA-G, PRKAA2, GORASP1, LTF, PARK7, DGKQ, FBLN2, IL33, PAPPA, APOD, ADRB1, UNC5B, GSK3B, KDM1A, TXNIP, EIF2S1, CA9, PRKCZ, C4A, TNFSF12, TSC2, OLR1, DLD, NPR3, STEAP4, IGFBP4, AK1, TPH1, SLC27A4, SALL1, CASP7, GRK2, CBL, CCL3, FOXO1, CUL3, CD80, RAC1, CALR, CXCL6, IL12A, COL14A1, TRPM4, STEEP1, NAXE, IDH1, CAST, YY1, EGF, PTPA, ELAVL1, F2R, KLRK1, ATM, MARCKSL1, MASP1, SPTAN1, TF, NPPC, GFAP, YRDC, HSF1, CANT1, LAMC1, TLR7, SLC6A2, CXCL10, CBX7, POSTN, MAPK14, SOAT1, SYVN1, SMAD2, COL7A1, YTHDF3, APAF1, MRE11, MAP1LC3B, CASP3, FABP3, FFAR2, HADHA, APOM, CP, XBP1, MME, NR3C2, KCNJ11, ALB, AIMP1, ADM2, GLRX2, TNFRSF10A, CCR5, CLCN3, PROC, PIM1, SERPINE1, EIF5, IL5, SELPLG, ABCA1, TNIP1, AQP1, LAMA4, FGA, ATG4C, TRPM2, NCAM1, PIK3CB, MMP16, KRIT1, HRH2, C1S, MAP2, VDAC1, TRIM45, HNF1B, HYOU1, MERTK, DRD2, NLRX1, IGF2, MT1A, RYK, NOTCH1, MT-CYB, MAP3K14, HTRA3, MATN2, PARG, FRAS1, FAS, THPO, ACP1, PRF1, DPYSL2, KEAP1, PDIA4, PPP2CB, WNT4, LINGO1, CHRNA7, ATP5F1E, NT5E, CGB5, LPL, TNFSF11, ADCYAP1, HTR2B, CEBPA, KCNN1, ACHE, P2RY13, RALBP1, PF4, SERPINF2, DNM2, HSPA5, NEFL, NTF3, HSPA1A, INA, TLR4, DPP4, SESN2, IL1B, CALM1, TEK, CYP27B1, UBE2V1, IFNG, CPT1A, FOXM1, FGF2, DDAH1, CDON, FOXO3, GSDMD, HSPA1L, BIK, TNFAIP2, PTK2, CCNL2, HSPA14, ITGA6, AHSG, PAX2, IL3, YAP1, SLK, SLC18A2, FCN1, CEACAM5, SLC2A3, GRIK1, LDLR, BEST1, NOG, ZNF354A, NHERF2, ITCH, TNNI3K, GZMB, BAX, AMD1, EFNA1, SIRT2, PRKCE, TYR, STMN1, RCAN1, HSPB1, CARTPT, TXNL1, IL22RA1, SDHB, CD74, DAPK1, CACNA1B, NLRC5, BCL2L11, IL22, NES, GCKR, SPON1, ATR, IMMP2L, MICA, ITGA7, SLC22A6, GCH1, F11, RUNX2, NTS, TAC1, ACSS2, THBS1, IRF2, AHR, CCR2, MAP2K7, NFE2L1, MSTN, ENO3, TGIF1, REN, KL, LDHA, S100A8, CHEK1, GRIN2B, FGF4, EIF4E, NOS1, PARP2, CASP4, GPT, CYP2C9, CAMK2A, AGPAT1, GBA3, SELENOP, TFPI, VEGFC, ACOD1, PLA2G15, SNCA, CRP, GSTM3, GLP2R, CCN2, TINAGL1, IL1RAPL2, TNFRSF9, HMCN1, ALOX15, SPRED2, HAX1, SEMA7A, CTSB, CDH5, DNMT1, PDIA2, FNDC5, CADPS, CBS, BSG, MYD88, IL17A, HSP90AA1, RPTOR, GAD1, ADAMTS5, AOC1, NOX3, AKT1, FADD, TPR, GRIN2A, TNFRSF11B, IL18, ADAMTS20, TRPA1, NRG1, LMNA, RAP2C, GJA1, PSEN1, NEK8, SOCS3, TERF2IP, MMP10, TRIB3, ABCG2, PROCR, NPR1, ECE1, DUSP1, PTEN, AKIP1, SIRT6, PCNA, SOD1, INS, S100A6, TRAF6, RBP3, IL6ST, FABP4, ALDOA, ROCK2, A2M, APOA1, RIPK1, JAK1, HMOX2, ENTPD1, XDH, ATF4, TREM1, PXN, ANO1, TRAF2, CAMKK2, COL6A5, EPHA2, DIABLO, PPARG, NDUFS4, DAO, TNXB, CHI3L1, MSRB1, IL7, MUC1, ZC3H12A, MT-ND2, NTN1, PDE5A, S1PR1, CD274, PLAUR, ZBTB33, ROCK1, PRKACA, PLCB2, ACVR2B, NOX4, ANG, UBE2D3, IL15, USP18, CYP1B1, PAMR1, SIVA1, COL6A2, JPH2, TFF1, HPX, SLC6A9, FBXO32, ADAMTSL1, IDO1, P2RY1, ART3, SLC1A1, CXCR2, IL18R1, RYR1, ESR1, TRADD, NOD1, TRPV2, MAFB, ATG5, ANGPT2, F8, SMDT1, UCP1, PSMA2, HADHB, PDHA1, RNF5, MSRA, HIC2, RPS27A, SETD2, TLK1, PNOC, SLC5A6, IKBKG, MICU1, PPIF, CLEC3B, MEF2D, GUSB, UCP2, HRH1, ATP2A2, CS, TGM3, SIRT1, EEF2, RHOA, APLN, ALDH1A1, AKR1B1, CD40LG, KLK1, DDIT3, ANXA1, OTUD7B, MLKL, MASP2, GPX1, PRELP, CST3, MARCKS, ADORA2A, VDR, BCKDHB, KCNJ5, TIMP2, NSF, APIP, PTGDS, CHRM2, SERPINA3, GSTP1, TXN2, SULT1A3, PNP, VCAM1, EMILIN3, SLC9A3, FGB, LRRC53, ADAMTS3, GPER1, YEATS2, GNAI1, THY1, AGFG1, ITGA4, ROBO1, TNIP3, NR3C1, GHRH, TIMP4, CTSG, CSF1R, CA1, BMP7, FKBP4, SCARB1, PPP1CC, EDN1, DES, KCNJ8, PRKCI, TJP1, DPT, HPRT1, GC, CEACAM1, PINK1, LBP, AGXT2, MEF2A, UMOD, YWHAG, CSN3, IL2, CDKN3, NFAT5, COL3A1, CYP2C8, PELI1, FCN3, NGF, FABP12, F11R, MMP2, GCLM, SERPING1, P2RY11, FST, ADCY1, BAG1, MAPK11, TIAL1, IL6, ADAMTS1, CTSD, GLUD1, SLC25A4, FAM3A, PPIG, ADORA3, IL10, PNPLA8, PTGER4, TP53, APRT, XRCC1, ANK3, KDM3A, LAMB1, MT-CO1, IRF1, AGRN, IL4, MAS1, TUBA1B, RAE1, WWP2, S1PR2, TKT, NF2, GCG, SDC1, CYP2B6, AGTR2, SH2B3, DUSP6, ACTA2, CFH, MAP3K20, NPY4R, MAPK9, ITLN1, VCP, MAPK1, OPA1, GAB2, ANXA5, CAMK2N1, LCN2, MT3, CCK, DDIT4, CD59, GATA4, MMP8, HSPA12B, MPO, SLC25A3, BLZF1, SLC40A1, TNFRSF1B, B3GALT4, AQP8, PLA2G1B, SIAH2, CUL4A, EPAS1, ADAM10, EXOC5, RBM3, BCL2L1, AMBP, MYL4, KCNA5, ACE, SYK, TRPC6, STAT3, NPR2, APLNR, GSTT1, MUTYH, FASN, CSNK2A2, SORD, ITGAV, BMP4, PPARGC1A, SOD2, PRKDC, COL6A3, BRCA2, CDKN1A, HSPG2, KDR, ORM1, CIRBP, TRPM7, CA3, HEXIM1, MSX2, BCL2, SOS1, CRYAB, HSPA13, OXA1L, TSPAN18, TGM1, CTTN, OGG1, MAP1A, ATG3, CTLA4, ABCC8, PRDX2, WWP1, TGFB2, AVP, TP53BP2, CTNNB1, ATG9A, EFS, MMP13, FREM3, CKB, NLRP3, HNF1A, LAIR1, IL1R1, GPR39, SENP3, KMT2D, ATP2B4, FOXC2, PLSCR3, COMMD5, SLC17A5, RNASE3, WDR26, RIMS1, GRIK2, CMKLR1, TAB3, ADCY10, AQP5, HSPA9, S100B, PLG, CHUK, SNAP25, ANGPT1, PADI4, RBMS1, ATP5F1B, TGM2, ABCB10, USP29, TFEB, GPX3, CXCL9, APOC3, BIRC2, HTRA2, BECN1, ERBB4, REG3A, IFNB1, VLDLR, SMAD4, HSPB6, CD36, KCNQ1, MBP, MYH6, GLS, CNR2, MAP3K12, BAD, SLC29A1, G6PC1, GPR4, ADNP, LTB4R, CD55, PTGER2, OSMR, TRAF3, ANGPTL4, TBXAS1, ATP2A1, NEDD4, SMAD7, APOB, IL2RB, MCUB, NOP58, CCL22, LUM, BLVRA, MAP2K1, MAP4K2, NR1H2, ATG16L1, VEGFA, RYR2, SMARCA4, TNFRSF12A, C1QTNF3, AGT, SCG2, IL6R, APOH, SNAI1, CABIN1, PRKAG2, STIP1, FABP5, HMGB2, SERPINA4, GOT1, IL1R2, CELSR1, AIM2, DDT, MAP2K4, NMT1, GSR, TGFBI, TRIM72, MAP3K7, FPR1, SLC3A2, OSM, PRCP, PKP2, SLC1A2, PNPO, IGFBP7, SLC12A2, DNAH8, DNM1L, FYN, FLNA, FLT1, ACTN4, TNNI3, LRG1, SLC18A3, PTAFR, GPR55, CXCR3, ADAM17, ELANE, THBS2, IRAK1, RORA, SLC1A3, CNR1, CXCL11, ITGB1, DUSP19, SCML2, PDYN, GCLC, MDM2, NEU1, AREG, E2F1, PRKG1, MYDGF, VPS28, RPS6KB1, MAPK3, BNIP3, C1QTNF1, PRDX1, SLC22A8, LRP6, JUN, PTGER3, FGFR2, ORAI1, NDRG4, CYBA, ATF3, PRKCB, RHOD, AHSP, NFE2L2, EPHX2, TRIM8, NR1H3, FBXW7, COL4A2, GRP, CDC42, CSF2RB, OGDH, RAB38, NR4A1, SPP1, FCGR3A, NOX1, LOX, FUS, PEPD, YWHAB, NDRG2, GFER, SLC12A4, FKBP1A, WT1, LIFR, PTGIR, PAFAH2, MCU, C1D, TTN, BDNF, RAMP1, AHNAK, UCN2, ANXA2, ITGA2B, F12, HSPD1, MANF, APOO, MMP9, MAPK7, CSF3, FABP2, UTS2B, GREM1, CCL20, CXCL1, RPS6KA5, TCAP, SUZ12, PDE6B, NAGLU, STING1, LAP3, ALDH5A1, ATP7A, HSPA1B, CR1, SUMO2, SMURF2, NID2, IKZF1, FHL2, RIPK2, SLC9A2, NRP1, CFB, CASP9, ADAMTS13, KRT18, BGN, CTH, TRPV1, CPB2, EGLN1, CD47, FGF19, GGT1, COMT, EPOR, GRIN1, HBG2, F2, CFTR, LAMTOR5, ADAMTS8, COL15A1, TRIM28, FGF23, ITGAL, CFLAR, MLYCD, ADA, MAPKAPK2, PSMA7, AOX1, ACVR1B, MPL, COX5A, IL1RN, RIPK3, USP49, ZNF667, TNNC1, SQSTM1, FCGR3B, TPI1, ACE2, FMR1, YBX1, GPR65, SFN, GJB1, ALDH2, NID1, AQP4, CXCL16, SLC4A4, AIFM1, LTA, BMPER, NOTCH2, CYP2J2, BCL2L14, CFP, CALM2, XIAP, CXCL12, PPP1R15A, ADORA1, APOL4, SLC8A1, SLC29A4, AGER, C5, BPI, IL37, ACSL4, NR4A2, EPX, ENO2, JMJD1C, CAMK2G, EPS15L1, MAPKAPK3, TOX4, CASP2, ABRAXAS2, PRNP, SORBS3, ABCB7, TRPC5, ZFYVE9, SH3GLB1, LAMB2, PLA2G7, SELL, AMPD1, CAMK2B, IL7R, TAT, C1R, B4GALT6, SERPINC1, HK2, PPP2CA, RAF1, PXMP2, HAVCR2, NPPB, GPNMB, BCAR1, RETN, CNPY3, ADPRH, H2AX, CALCRL, AGTR1, DBI, SLPI, GLUL, SLC6A4, ENO1, RRAD, S100P, HRG, ITPR1, SLC16A1, ATF2, SLC11A2, FOS, MYC, SMPD3, TBXA2R, C5AR1, HP, LEPR, ABCB1, PHB2, CD34, UGCG, GABBR2, CCL26, HAMP, BAK1, SLC9A1, SLC5A1, CASR, IL9, SRPK1, BDKRB2, NPPA, CIITA, ATP5MC1, CHAT, RACGAP1, NTRK1, EDNRB, PLAU, F13A1, ZNF354C, ARID1B, NDUFB2, MTOR, PRKAB1, SLC22A3, CALCA, KNG1, PTGER1, BTG2, LTB4R2, TNNI1, TRIM63, STK11, GJC1, TGFA, SELE, AGGF1, NFKBIA, FOXC1, ADK, SMAD1, IRF9, PCSK9, PSMC6, ATP5F1A, TMSB4X, IL23A, CD5L, WTAP, GDNF, HMOX1, RUNX1, S1PR3, SLC22A2, TOLLIP, YWHAZ, TNFRSF1A, CD46, THAP5, SP1, RACK1, CXCL13, MICB, IL1A, CAV3, CSF2, VHL, TGFBR2, KITLG, PRKAA1, PRDX6, SGK1, COL6A1, PPARA, MTA1, PIK3R1, CTRL, ODC1, OPRK1, VEGFB, IGFBP2, BTK, PRDX5, CCND1, THRA, NDUFA13, ATG4B, EPHA4, IRS2, CBR1, MEF2C, CSF1, FOXN2, BCHE, PLA2G4A, MB, NOS2, IL2RA, H2BC3, EGR1, TNFAIP3, CXCR1, VTN, ATP1A2, CTSL, B2M, MCAM, SYNGAP1, TIGAR, MIEF1, NAMPT, PSAP, PPARD, PDGFD, MLC1, EGR2, EZH2, ITGAM, ERN1, CKM, TFRC, PRG4, SAA4, IRS1, HSPE1, PROM1, PROK2, METTL14, COL20A1, NGB, PLD2, EDNRA, ESM1, CPT2, F2RL1, CNTF, RELA, SGCB, NUMA1, C3AR1, PER2, CHGA, GADD45A, SIGMAR1, GH1, SLC2A1, CD163, F5, CTNNA3, KCNN3, LEP, COL18A1, MAOB, TGFBR1, SHH, NPY, DNAJC7, SMARCAL1, BMP6, PRSS2, HSPB8, EEF1A1, CASP6, TXN, ACTG1, F3, HCRT, TMBIM6, P2RY12, PIK3CG, UCN, SRC, HAS3, SI, GAST, HDAC6, IRAK4, ICAM1, TNFSF10, SLC12A5, PTP4A2, CPOX, HIF3A, CD40, CXCR4, SUCNR1, CCL5, USP7, SOD3, BMI1, CTSS, ZNF143, CLCN2, EVA1A, MAOA, KCNK2, TNFRSF10B, SERPINF1, CD226, SAT1, MYL3, CYGB, CNDP1, IFIT3, KCNA3, YTHDF1, FN1, PLA2G2A, GDF15, ITGA1, EIF4EBP1, CEACAM3, APP, CKLF, FPGT-TNNI3K, C1QA, CD58, SMPD1, MAP3K1, SDHA, EGFR, MYH7, NLRP1, GOT2, PTX3, APEX1, SCN5A, TAB1, GHRL, PDP1, ADAM11, EPRS1, GAPDH, IRF5, CASP8, FAIM2, CD69, APOC1, VIL1, PDPK1, MGAM, NTRK2, TRIM11, CTF1, F10, MAP2K3, UGT1A1, PARP1, CACNA1C, GSS, UBE2N, CDK5R1, NOD2, VCAN, KLF11, LRP2, FEM1A, PRKCD, FXYD4, AASS, ABAT, EPHA3, HBEGF, PRKCA, ADM, SLC24A3, ADRB2, JUP, IGF1, DAPK2, IGFBP5, PDE4A, CUBN, CREB3L1, SRF, COL4A1, DCN, C3, IL15RA, CLCF1, TYRO3, MICU2, TACR1, METTL3, RTN4, PRKN, CD44, SPARC, FCN2, ADAMTS9, NCF1, KIT, INHBB, ITGB3, UBE2O, CCN1, HMGB1, PTPRU, AQP9, KCNRG, TNF, FSTL1, CRHR2, HSPA4, PIK3C2A, FADS1, SOX9, SIRT3, MMP14, NCK1, KCNH2, SLCO2A1, PTPN11, GCK, EPO, THBD, MYL1, CHRM3, CYSLTR2, STAT1, LGALS3, SCGB1A1, TIE1, HDAC1, CISD2, CKMT2, MIF, HSP90AB1, VSIG4, ABCG1, GLRX, ADIPOQ, GSTM1, SLC5A2, SERPINA1, CXCL2, GRK4, CXCL5, EPCAM, HCRTR1, TNC, PRKCG, CHRDL1, GLO1, POMC, PROS1, LAMA1, ENTPD2, PTK2B, FXYD1, MAP2K5, RGS19, PDGFA, KLF3, PLA2G10, BID, ERCC2, ASIC1, UBE2G2, MAPK8IP1, PDGFB, OPRM1, SERPINI1, ATF6, RNF182, IL18RAP, FLRT3, IL33R, ABL1, MYH10, THBS4, TIMP1, PSMC3, PTPRC, AXL, TANK, SLC8A2, ADORA2B, TSPO, LY96, SUMO4, GNA11, OPRD1
